Paper: PMC11245990
Source: Rummagene, which extracts columns of genes from supplementary tables. Genes are given as human symbols even where the study used another organism, and not in the table's order.

Column: main.nxml-Table_1-Gene_symbol
Genes (23): DEPDC5 KPTN TSC1 AKT3 PTEN STRADA PIK3CA PIK3R2 MTOR RAB39B SZT2 RPS6 TBC1D7 DYRK1A CCND2 PAK1 AKT1 HERC1 RHEB NPRL3 NPRL2 PPP2R5D TSC2
